Source: Rummagene, which extracts columns of genes from supplementary tables. Genes are given as human symbols even where the study used another organism, and not in the table's order.

Genes (43): CTNNB1, SART1, CTTN, ACIN1, NUP98, SNRNP200, RBMX, SRSF9, TJP1, CTNND1, HLA-B, TRA2A, THOC2, SRSF4, TJP2, USP39, CLDN6, EIF5B, MPZL1, PNN, NUP93, CTNNA2, CLDN4, PATJ, SRSF6, HNRNPK, SRRM1, SRSF10, HLA-A, CLDN3, EGFR, RBM8A, PRPF38A, HLA-C, NECTIN1, THOC5, HNRNPC, CHERP, L1CAM, FXR2, DHX16, CTNNA1, TRA2B
Column: nanomaterials-11-01283.nxml--Gene_ID
Caption: ‘Spliceosome’, ‘Tight junction’, ‘Adherens junction’, ‘RNA transport’ and ‘Cell adhesion molecules’, as listed in **Table 2**  Functional classification of differentially phosphorylated proteins by graphene oxide exposure (fold change ≥ 1.5 or ≤ 0.5). Seventeen of the enriched pathways had a p-value < 0.05. The table lists the top 5 out of these enriched pathwaysACIN1CHERPDHX16HNRNPCHNRNPKPRPF38ARBM8ARBMXSART1SNRNP200SRSF10SRSF4SRSF6SRSF9THOC2TRA2ATRA2BUSP39CLDN3CLDN4CLDN6CTNNA1CTNNA2CTNNB1CTTNPATJTJP1TJP2CTNND1EGFRNECTIN1EIF5BFXR2NUP93NUP98PNNSRRM1THOC5HLA-AHLA-BHLA-CL1CAMMPZL1

Paper: PMC8152977
